Paper: PMC4671086
Source: Rummagene, which extracts columns of genes from supplementary tables. Genes are given as human symbols even where the study used another organism, and not in the table's order.

Column: srep17807.nxml--Gene
Caption: the expression of any of the above 7 genes when examined at 4-days post-SE (**Table 2**)  Expression of Select Genes Related to Inflammation, Longevity and Cognition when examined four days after status epilepticus (SE)Mean ± S.E.MIL1βTNF-αNF-kBIFN-γIL4IL10MPOSIRT1FOXO3
Genes (6): FOXO3, IL10, IL4, MPO, NFKB1, SIRT1
